Paper: PMC5099970
Gene lists read by software from the paper's tables and supplementary files (Rummagene). Names were converted to human gene symbols, whatever the organism studied; row order is not kept.

Column: srep36266.nxml--Gene_Description
Caption: and down-stream proliferation/migration-related genes (e.g., Rho/Rac, c-Jun, and cyclin D1) were also highly expressed (**Table 1**)  TaqMan array analysis for 92 genes associated with ILK signaling expressed by human OMECs isolated by dispase II/trypsin (D/T) or collagenase (Col.)ITGB2MYCCDH1JUNAKT1CCND1EGFRRHOARAC1ILKTCF7L2GSK3B
Genes (12): MYC, RHOA, CDH1, TCF7L2, RAC1, ILK, AKT1, JUN, EGFR, CCND1, ITGB2, GSK3B
